Paper: PMC5351609
Source: Rummagene, which extracts columns of genes from supplementary tables. Genes are given as human symbols even where the study used another organism, and not in the table's order.

Column: oncotarget-08-6013.nxml--Gene
Caption: The analyzed genes and their functions in the Notch pathway are listed in Table **7**  Notch pathway members and their functions used in the studySymbolADAM10ADAM17APH1BDLK1DLL4HES1HES4HES5HEY1JAG1JAG2LFNGNOTCH1NOTCH2NOTCH3NOTCH4NUMBPSEN1PSEN2
Genes (19): HEY1 JAG1 PSEN1 HES1 DLK1 NOTCH3 HES4 HES5 PSEN2 NUMB NOTCH1 NOTCH2 ADAM17 ADAM10 APH1B JAG2 NOTCH4 LFNG DLL4
